Gene lists read by software from the paper's tables and supplementary files (Rummagene). Names were converted to human gene symbols, whatever the organism studied; row order is not kept.

Genes (2353): AARSD1 AASDH AASDHPPT ABCA5 ABCC1 ABCF1 ABCG1 ABLIM1 ABRACL ABRAXAS2 ABT1 ABTB3 ACADVL ACAP2 ACP1 ACSF3 ACTB ACTG1 ACTN1 ACTN4 ACTR6 ACYP2 ADA2 ADAM10 ADARB1 ADD1 ADGRE5 ADH5 ADNP2 ADPRM ADPRS ADRM1 ADSL ADSS2 ADTRP AGGF1 AGPAT4 AGPAT5 AGTPBP1 AHNAK AHR AIDA AIF1 AIMP1 AK5 AK6 AKAP10 AKAP13 AKAP7 AKIRIN1 AKIRIN2 AKNA AKR7A2 ALG13 ALG5 ALMS1 ALOX5AP AMD1 AMMECR1 AMZ2 ANAPC16 ANK3 ANKH ANKRA2 ANKRD11 ANKRD12 ANKRD13A ANKRD26 ANKRD28 ANKRD36 ANKRD39 ANKRD44 ANO6 ANP32A ANP32B ANP32E ANTXR2 ANXA1 ANXA11 ANXA2 ANXA5 ANXA6 AOAH AOPEP AP1M1 AP1S2 AP2B1 AP2M1 AP2S1 AP3B1 AP3M2 AP4E1 AP4S1 APBB1IP APEX1 APLP2 APPBP2 APRT APTX AQP3 ARAP2 ARB2A AREG ARF3 ARF5 ARFGAP3 ARG2 ARGLU1 ARHGAP15 ARHGAP17 ARHGAP21 ARHGAP25 ARHGAP26 ARHGAP30 ARHGAP45 ARHGDIB ARHGEF18 ARHGEF6 ARHGEF7 ARID1A ARID1B ARID4A ARID4B ARID5A ARIH1 ARL14EP ARL15 ARL2 ARL4A ARL4C ARL5B ARL6IP5 ARL8A ARLN ARMC1 ARMH1 ARMH3 ARPC1B ARPC2 ARPC5L ARRDC2 ARRDC3 ASAH1 ASAP1 ASCC2 ASF1A ASXL1 ATAD2B ATE1 ATF1 ATG12 ATG2A ATM ATOX1 ATP11B ATP13A3 ATP1A1 ATP1B3 ATP2A2 ATP2B1 ATP2B4 ATP2C1 ATP5F1C ATP5F1E ATP5IF1 ATP5MC2 ATP5MC3 ATP5MJ ATP5PD ATP5PO ATP6AP2 ATP6V0B ATP6V0C ATP6V0E2 ATP6V1G1 ATP8A1 ATP8B2 ATXN1 ATXN7 ATXN7L3B AUH B2M B3GLCT B3GNT2 B4GALT1 BABAM2 BACC1 BACH1 BACH2 BAG1 BAX BAZ1A BBLN BBS9 BBX BCAP31 BCAS3 BCAS4 BCKDHB BCL11B BCL2L11 BCL3 BCL7C BCLAF1 BCR BET1L BEX2 BEX4 BFAR BHLHE40 BICDL1 BICRAL BIN2 BIRC2 BIRC6 BLOC1S1 BLOC1S4 BMP2K BMPR2 BOD1L1 BPGM BRAF BRD2 BRIX1 BRK1 BRWD1 BRWD3 BSG BTAF1 BTG1 BTG2 BTG3 BTN3A1 C11orf58 C12orf57 C12orf75 C16orf54 C18orf32 C19orf53 C1GALT1 C1orf162 C21orf91 C5orf24 C8orf33 C9orf78 CA5B CACYBP CALM1 CALR CAMK1D CAMK2D CAMK4 CAMKMT CAP1 CAPN2 CAPNS1 CAPRIN1 CAPZA1 CARD11 CARS1 CARS2 CASK CASP3 CASP4 CASP8 CASP8AP2 CAST CBLB CBX4 CBX6 CCDC107 CCDC12 CCDC167 CCDC174 CCDC28A CCDC43 CCDC57 CCDC6 CCDC66 CCDC69 CCDC88C CCDC91 CCL5 CCM2 CCND3 CCNDBP1 CCNH CCNI CCNK CCNL1 CCNT1 CCR7 CCSER2 CCT3 CCT7 CD164 CD2 CD226 CD247 CD27 CD320 CD3G CD4 CD44 CD5 CD52 CD55 CD6 CD63 CD69 CD74 CD83 CD84 CD96 CD99 CDC14A CDC25B CDC37L1 CDC42 CDC42EP3 CDC42SE2 CDC50A CDK13 CDK17 CDK19 CDK6 CDKN1A CDKN1B CDKN2AIP CDKN2D CDYL CEBPB CEBPG CEBPZ CEMIP2 CENPK CEP120 CEP20 CEP295 CEP57 CEP85L CERK CERS6 CERT1 CFAP97 CFL1 CFLAR CGGBP1 CHCHD1 CHCHD10 CHCHD2 CHCHD7 CHD1 CHD2 CHD4 CHD9 CHI3L2 CHKA CHKB CHLSN CHMP4B CHMP7 CHP1 CHPT1 CHST11 CHURC1 CIAO2A CIAO2B CIB1 CIRBP CIRSR CITED2 CKAP2 CKLF CKS2 CLASP1 CLDND1 CLEC2B CLIC1 CLK1 CLK4 CLN8 CLPP CLSTN1 CLTA CMC1 CMSS1 CMTM3 CMTM8 CNBD2 CNBP CNIH4 CNN2 CNOT6L CNOT7 COA1 COA4 COA6 COG5 COL18A1 COMMD2 COMT COP1 COPB1 COPB2 COPS5 COQ10B COQ7 CORO1A CORO1B CORO7 COTL1 COX14 COX16 COX19 COX4I1 COX5A COX5B COX7A2 COX7C CPNE1 CPNE3 CPQ CPSF6 CRACR2A CRBN CREB1 CREBBP CREM CRIP1 CRK CROCC CRTAP CRY1 CRYBG1 CSGALNACT1 CSK CSKMT CSNK1D CSNK1G2 CSNK1G3 CSRNP1 CST7 CSTB CTBS CTDNEP1 CTDP1 CTDSP1 CTDSP2 CTNNB1 CTPS1 CTR9 CTSB CTSC CTSD CTSS CTSW CUEDC2 CUL2 CUL3 CUX1 CWC22 CYB5B CYBA CYFIP2 CYLD CYP4V2 CYP51A1 CYTH1 CYTIP DAAM1 DAD1 DAZAP2 DBF4 DBI DBNL DCAF6 DCK DCTN6 DDHD1 DDIT3 DDIT4 DDX10 DDX17 DDX39B DDX3X DDX3Y DDX42 DDX5 DDX50 DDX56 DDX6 DEAF1 DECR1 DEDD2 DENND10 DENND1A DENND1B DENND4A DENND4C DENND5A DENND6A DERL2 DESI1 DGKD DGKZ DGLUCY DHRS3 DHRS4L2 DHRS7 DHX36 DIAPH1 DIAPH2 DIMT1 DIP2B DIPK2A DIS3L2 DISC1 DLG1 DMTF1 DNAAF2 DNAJA1 DNAJA2 DNAJB1 DNAJB6 DNAJB9 DNAJC19 DNAJC8 DNM2 DNPH1 DOCK2 DOCK8 DOP1A DPM3 DPP7 DPP8 DPYD DRAM2 DSTN DTD1 DTNB DUSP1 DUSP10 DUSP12 DUSP16 DUSP2 DUSP5 DYM DYNC2I1 DYNLL1 DYNLL2 DYNLT1 DYRK1A DYRK2 EAPP ECHDC1 ECHS1 ECPAS EEF1B2 EEF1D EEF2 EEIG1 EFHD2 EHBP1 EHD1 EHMT1 EID1 EIF1 EIF1AX EIF1AY EIF2AK2 EIF2AK4 EIF2B5 EIF2S1 EIF2S2 EIF2S3 EIF3A EIF3E EIF3M EIF4A1 EIF4A3 EIF4E3 EIF4EBP2 EIF4EBP3 EIF4G3 EIF5A EIF5B EIF6 ELAPOR2 ELL2 ELMO1 ELOB ELOVL5 ELP4 ELP5 EMC3 EMC4 EMC6 EMC7 EMG1 EMP3 ENC1 ENO1 ENOSF1 EP300 EPB41 EPC2 EPHB6 EPHX2 EPS15 EPSTI1 ERAP1 ERAP2 ERBIN ERCC1 ERGIC1 ERGIC2 ERH ERN1 ERO1A ERVK3-1 ESD ESF1 ESYT1 ESYT2 ETHE1 ETV3 ETV6 EVI2A EXOC3 EXOC4 EXOC6B EXOSC1 EXOSC7 EXOSC9 EZH2 F8A1 FAAH2 FAF1 FAHD1 FAM111A FAM117A FAM133B FAM13A FAM169A FAM177A1 FAM222B FAM32A FAM53C FAM76B FAM89B FARS2 FAU FBXL15 FBXL17 FBXL20 FBXO11 FBXO25 FBXO33 FBXO34 FBXO38 FBXW5 FBXW7 FCGRT FCHSD2 FCMR FDFT1 FERMT3 FGFR1OP2 FHIT FIBP FILIP1L FKBP11 FKBP1A FKBP3 FKBP5 FKBP8 FLNA FLNB FLOT2 FLT3LG FMN1 FMNL1 FNBP4 FNDC3B FOS FOSB FOXK1 FOXN2 FOXN3 FOXO1 FOXO3 FOXP1 FRAT1 FRG1 FRS2 FSAF1 FTH1 FTL FTO FUT8 FXYD5 FYB1 FYN FYRD1 FYTTD1 GAB2 GABARAP GABARAPL1 GADD45A GADD45GIP1 GALM GALNT1 GALNT7 GAPDH GAR1 GARRE1 GATA3 GATAD2A GBP4 GBP5 GCC2 GCH1 GCNT4 GET3 GGA1 GGA2 GIMAP1 GIMAP2 GIMAP7 GIPC1 GLCCI1 GLG1 GLIPR1 GLIPR2 GLOD4 GLRX GLS GMDS GMFG GNA13 GNAI2 GNAI3 GNAQ GNAS GNB1 GNB2 GNB5 GNG10 GNG2 GNL3 GNPTAB GOLM2 GOSR1 GPATCH4 GPCPD1 GPHN GPI GPR132 GPR155 GPR174 GPR18 GPR183 GPR65 GPRIN3 GRAP GRAP2 GRHPR GRK5 GRWD1 GSDMD GSK3B GSPT1 GSTK1 GSTP1 GTF2A2 GTF2B GTF2E2 GTF2H5 GTF2I GTF3A GTPBP1 GTPBP10 GTPBP8 GUK1 GXYLT1 GYPC GZMA H1-10 H1-2 H1-3 H1-4 H2AC20 H2AC25 H3-3B H3C4 H4C3 HACD3 HACD4 HADHB HAGH HAPLN3 HAUS3 HAX1 HCST HDAC1 HDAC4 HDGF HDIP1 HEBP2 HECA HECTD1 HECTD4 HEG1 HELB HELZ HERC2 HERC4 HERPUD1 HEXD HEXIM1 HGSNAT HIGD2A HIPK2 HIVEP3 HK1 HLA-C HLA-DPA1 HLA-DPB1 HLA-DRA HLA-DRB1 HLA-E HLA-F HMGA1 HMGB1 HMGB2 HMGCS1 HMGN1 HMGN2 HMGN3 HMGXB4 HMOX2 HNRNPA1 HNRNPA2B1 HNRNPC HNRNPF HNRNPLL HNRNPU HOOK2 HOOK3 HP1BP3 HSBP1 HSBP1L1 HSP90AA1 HSP90B1 HSPA13 HSPA5 HSPA9 HSPE1 HSPH1 HUS1 IARS1 ICA1L ICAM2 ID1 ID2 IDH2 IDH3G IDI1 IDS IER2 IER5 IER5L IFFO2 IFI27L2 IFITM1 IFNAR2 IFRD1 IFT20 IGF1R IGFLR1 IKZF1 IKZF3 IL10RA IL16 IL21R IL23A IL2RG IL32 IL4R IL7R ILRUN IMP3 ING4 ING5 INIP INPP4A INPP4B INPP5A INPP5D INPP5K INSIG1 INTS6 INTS6L INVS IPCEF1 IPO9 IQGAP1 IRF1 IRF2BPL IRF7 IRF9 IRS2 ISCA1 ISCA2 ISCU ISG15 ISG20 ITFG1 ITFG2 ITGA4 ITGAL ITGB1 ITGB1BP1 ITGB7 ITK ITPKB JAGN1 JAK1 JAZF1 JOSD1 JPT1 JUN JUNB JUND KAT2B KAT5 KAT6A KAT7 KBTBD2 KCNQ1 KCNQ5 KDELR1 KDM2A KDM2B KDM4C KDM5C KDM6A KDM7A KDSR KIAA0319L KIAA1958 KIN KLF10 KLF12 KLF16 KLF3 KLF6 KLHL15 KLHL18 KLHL2 KLHL24 KLHL6 KLRB1 KMT2B KMT2C KPNA1 KPNA5 KPNB1 KRT10 KRTCAP2 KYAT3 L3MBTL3 LAMTOR2 LAMTOR3 LAMTOR4 LAMTOR5 LAPTM5 LARP7 LBH LCLAT1 LCOR LCORL LCP1 LCP2 LDHB LDLRAD4 LEF1 LEPROTL1 LFNG LGALS1 LIMD2 LIMS1 LINS1 LIPA LITAF LMNA LMTK2 LNPEP LPAR2 LPGAT1 LPIN1 LPIN2 LPP LRBA LRCH1 LRCH3 LRCH4 LRIG1 LRP10 LRRC37B LRRC8B LRRC8C LRRC8D LSM1 LSM14A LSM2 LSM4 LSM5 LSM6 LSM7 LSM8 LSP1 LST1 LTAP1 LTB LTV1 LUC7L3 LY75 LY9 LYAR LYPD3 LYPLA1 LYRM2 LYSMD2 LYSMD3 M6PR MACF1 MACROH2A1 MAD1L1 MAEA MAF MAGED1 MAGEH1 MAGI3 MAGOH MAGOHB MALSU1 MALT1 MAML2 MAN1A1 MAN1A2 MAN1C1 MAN2A1 MAN2B1 MANBA MANF MAP1LC3B MAP2K1 MAP2K3 MAP2K5 MAP3K1 MAP3K2 MAP3K3 MAP3K8 MAP4 MAP4K5 MAP7D1 MAPK14 MAPK1IP1L MAPK6 MAPK8 MAPK9 MAPKAP1 MAPKAPK2 MAPRE2 MAT2A MBD5 MBIP MBNL2 MBP MCL1 MCM6 MCRS1 MCUB MDFIC MDH1 MDN1 MED1 MED10 MED13L MED14 MED28 MED30 MED31 MED4 MED8 MEF2A MEF2D MEI1 MESD METRNL METTL15 METTL23 METTL5 MEX3C MGAT5 MGST3 MIB1 MICU1 MIDN MIF4GD MINDY2 MIS12 MIX23 MKNK2 MKRN1 MLLT10 MLLT3 MMADHC MMS19 MOB3A MOCS2 MORC3 MOSMO MPC2 MPG MPHOSPH10 MPHOSPH9 MPP7 MRFAP1 MRFAP1L1 MRM3 MRPL1 MRPL10 MRPL12 MRPL13 MRPL16 MRPL19 MRPL2 MRPL20 MRPL21 MRPL22 MRPL27 MRPL3 MRPL33 MRPL34 MRPL36 MRPL44 MRPL47 MRPL49 MRPL50 MRPL54 MRPL55 MRPL57 MRPL58 MRPL9 MRPS10 MRPS12 MRPS17 MRPS18A MRPS18B MRPS18C MRPS2 MRPS22 MRPS23 MRPS24 MRPS26 MRPS33 MRPS35 MRPS6 MRPS7 MRTO4 MSH3 MSI2 MSL1 MSL2 MSN MT-ATP6 MT-ATP8 MT-CO1 MT-CO2 MT-CO3 MT-CYB MT-ND1 MT-ND2 MT-ND3 MT-ND4 MT-ND4L MT-ND5 MTAP MTERF4 MTFP1 MTHFD1L MTHFD2 MTHFD2L MTLN MTMR4 MTMR6 MTRFR MVP MX1 MX2 MXD1 MXD4 MXI1 MYADM MYC MYCBP2 MYDGF MYH9 MYL12B MYL6 MYLIP MYO1F MYO1G MYO5A MYO9A MYO9B MYSM1 MZT1 MZT2A MZT2B N4BP1 N4BP2L2 NAA20 NAA38 NAA60 NABP1 NAE1 NAMPT NAP1L4 NAPA NAPG NARS1 NBPF12 NBPF19 NBPF26 NCALD NCBP2 NCK2 NCKAP1L NCOA1 NCOA2 NCOA7 NDE1 NDEL1 NDFIP1 NDUFA10 NDUFA12 NDUFA5 NDUFAB1 NDUFAF3 NDUFAF8 NDUFB4 NDUFB7 NDUFC1 NDUFC2 NDUFS5 NDUFS6 NDUFV2 NECAP1 NECAP2 NEDD8 NET1 NEU1 NFAT5 NFATC1 NFATC3 NFE2L2 NFKB1 NFKBIA NFKBIZ NFU1 NGDN NHERF1 NIBAN1 NICOL1 NIFK NIN NINJ1 NKAP NLRC5 NLRP1 NME2 NME3 NMI NOAZFP NOB1 NOCT NOL11 NOL4L NOL7 NOL8 NOP53 NOSIP NOTCH2 NPC1 NPEPPS NPM1 NR1H2 NR3C1 NR3C2 NR4A1 NR4A2 NR4A3 NSD1 NSF NSMCE2 NSMCE3 NSRP1 NSUN6 NT5C NT5C3A NT5DC1 NTAN1 NTMT1 NUBP1 NUBPL NUCB1 NUCB2 NUDT16L1 NUFIP2 NUMB NUP153 NUP210 NUP50 NUP98 NXT1 OAZ1 OBI1 OCIAD2 ODC1 OGA OGDH OPA1 OPTN ORMDL3 OSBPL3 OSTC OSTF1 OTUD1 OTUD5 OTULINL OXNAD1 OXR1 OXSR1 P2RY8 P4HA1 PABPC1 PACS1 PACSIN2 PAG1 PAGR1 PAIP2 PAK1 PAK2 PAPOLG PARP1 PARP11 PARP14 PARP15 PARP8 PARVG PATJ PAXX PCBP1 PCBP3 PCF11 PCGF5 PCM1 PCNT PCNX1 PCSK5 PDCD4 PDCD6IP PDCL PDCL3 PDE4B PDE4D PDHB PDIA3 PDIA4 PDK1 PDLIM2 PDLIM5 PDP1 PDRG1 PDSS2 PDXDC1 PDXK PDZD8 PEPD PET100 PET117 PEX14 PFDN1 PFDN5 PFKFB3 PFN1 PGAM1 PGAP1 PGGHG PGLS PGM2L1 PGRMC2 PHACTR2 PHACTR4 PHAX PHB2 PHF20 PHF20L1 PHF21A PHF3 PHIP PHLDB3 PHPT1 PHTF2 PICALM PIGK PIK3CD PIK3IP1 PIK3R1 PIKFYVE PIM2 PIM3 PIN1 PIN4 PIP4K2A PIP4P1 PITHD1 PITPNC1 PKIA PKM PKN1 PLCB1 PLCL2 PLEC PLEKHA1 PLEKHA2 PLEKHB2 PLEKHF1 PLEKHF2 PLEKHO1 PLK2 PLK3 PLP2 PLPP1 PLRG1 PLSCR3 PMAIP1 PMEPA1 PMPCB PNKD PNN PNP PNRC1 POLR1D POLR1F POLR2A POLR2C POLR2J POLR2J3 POLR2K POLR2L POLR3E POLR3GL POMP POP4 POU2F1 POU2F2 PPA1 PPDPF PPIA PPIG PPIL2 PPIL3 PPM1B PPM1D PPP1CA PPP1CB PPP1CC PPP1R10 PPP1R12A PPP1R12B PPP1R13B PPP1R14B PPP1R15A PPP1R15B PPP1R16B PPP1R18 PPP1R2 PPP1R8 PPP2CA PPP2R2A PPP2R2D PPP2R5C PPP3CA PPP3CC PPP3R1 PPTC7 PRDM2 PRDX1 PRDX6 PRELID1 PREX1 PRH1 PRIM2 PRKAG2 PRKCA PRKCB PRKCI PRKX PRMT2 PRMT9 PRPF38B PRPF4 PRR14L PRR7 PRRC2B PRXL2C PSEN1 PSENEN PSMA1 PSMA4 PSMA6 PSMA7 PSMB1 PSMB10 PSMC1 PSMC2 PSMC3 PSMC5 PSMD2 PSMD6 PSMD7 PTBP3 PTEN PTGER4 PTGES3 PTK2 PTK2B PTMA PTPN18 PTPN4 PTPN6 PTPRC PTPRJ PTRH2 PTS PTTG1IP PUF60 PUM1 PYCARD PYHIN1 QKI QRSL1 QTRT2 R3HCC1L RAB10 RAB11A RAB11FIP1 RAB1A RAB27A RAB30 RAB33A RAB3GAP1 RAB4A RAB8A RAB8B RAB9A RABEP1 RABGAP1 RABGAP1L RABGGTB RABL6 RAC2 RAD51B RAF1 RALA RALBP1 RALGAPA2 RALGDS RALGPS2 RAMAC RAN RANBP2 RANGAP1 RAP1B RAP1GDS1 RAP2B RAPGEF2 RAPGEF6 RARS1 RARS2 RASA1 RASA3 RASGRF2 RASSF3 RB1 RBBP6 RBL1 RBL2 RBM12 RBM18 RBM23 RBM3 RBM38 RBM39 RBM7 RBM8A RBMS1 RBMX RBMX2 RBX1 RCAN3 RCHY1 RCSD1 RECQL REEP5 REL RELA RELB REPS1 RESF1 RETREG1 RETREG3 REV3L REXO4 RFC1 RFFL RFTN1 RFX2 RFX3 RFX7 RGCC RGL4 RGS1 RGS10 RGS16 RGS19 RGS2 RHBDD2 RHOF RHOG RHOH RIC1 RIF1 RILPL2 RIN3 RIPOR2 RLF RLIM RMP64 RNASEH1 RNASEK RNASET2 RNF125 RNF126 RNF130 RNF138 RNF139 RNF149 RNF166 RNF167 RNF169 RNF213 RNF214 RNF24 RNF7 RNMT RNPEPL1 ROCK1 RORA RPA3 RPF2 RPGR RPL11 RPL13 RPL14 RPL15 RPL17 RPL18 RPL18A RPL19 RPL21 RPL22 RPL23 RPL26 RPL27 RPL27A RPL28 RPL29 RPL30 RPL31 RPL32 RPL34 RPL35A RPL36A RPL36AL RPL37 RPL37A RPL38 RPL39 RPL5 RPL6 RPL7 RPL7A RPL7L1 RPL8 RPL9 RPLP0 RPLP1 RPLP2 RPN2 RPP38 RPS11 RPS12 RPS13 RPS14 RPS15A RPS17 RPS18 RPS19 RPS19BP1 RPS2 RPS20 RPS23 RPS25 RPS26 RPS27 RPS27L RPS29 RPS4X RPS4Y1 RPS5 RPS6 RPS6KA3 RPS6KA5 RPS6KC1 RPS7 RPS8 RPS9 RPSA RPTOR RRAS2 RRM1 RRN3 RRP12 RRP15 RRP1B RRP7A RSL24D1 RSRC2 RSRP1 RSU1 RTCB RTN3 RTN4 RTRAF RUNX1 RUNX3 S100A10 S100A4 S100A6 S1PR1 S1PR4 SACM1L SAMD1 SAMD3 SAMSN1 SAP18 SARAF SAT1 SATB1 SC5D SCAF11 SCAF8 SCAI SCAMP3 SCAND1 SCAPER SCFD2 SCMH1 SCML1 SCML4 SDCBP SDF2L1 SDHAF2 SDHAF3 SDHB SDHC SDHD SDR39U1 SEC14L2 SEC22A SEC62 SECISBP2 SEL1L SELENOK SELENOO SELENOS SELENOT SELL SEM1 SEPTIN1 SEPTIN11 SERBP1 SERF2 SERINC5 SERP1 SERPINB9 SERTAD1 SERTAD2 SESN3 SET SETD1B SETD2 SETD5 SF3B6 SFMBT2 SFXN1 SGK1 SGMS1 SH2B3 SH2D1A SH3BGRL SH3BGRL3 SH3BP5 SH3D19 SH3KBP1 SHKBP1 SHLD2 SIAH2 SIK2 SIK3 SIL1 SIN3A SIPA1L1 SIRAL2 SIRPG SIRT2 SKAP1 SKIL SLA SLBP SLC12A6 SLC16A10 SLC16A7 SLC20A2 SLC22A23 SLC25A12 SLC25A3 SLC25A33 SLC2A3 SLC30A5 SLC30A7 SLC30A9 SLC35F1 SLC36A4 SLC38A2 SLC39A10 SLC39A11 SLC39A8 SLC3A2 SLC4A7 SLC60A2 SLC75A1 SLC7A1 SLC8B1 SLC9A8 SLC9A9 SLCO3A1 SLFN12L SLIRP SLMAP SLU7 SMAD3 SMAD4 SMAD7 SMAP1 SMAP2 SMARCE1 SMC1A SMCHD1 SMDT1 SMIM12 SMIM15 SMIM19 SMIM26 SMIM7 SMNDC1 SMS SMYD3 SNAPC5 SND1 SNED1 SNF8 SNN SNRK SNRNP27 SNRNP35 SNRNP40 SNRPB SNRPB2 SNRPC SNRPD1 SNRPD3 SNRPE SNRPF SNRPG SNTB1 SNU13 SNW1 SNX14 SNX25 SNX9 SOCS1 SOCS3 SOD1 SORL1 SOS1 SOX4 SP140L SPAG9 SPART SPCS2 SPIDR SPN SPOCK2 SPOP SPPL2A SPTAN1 SPTBN1 SPTLC2 SPTY2D1 SRGN SRI SRP19 SRP54 SRP9 SRPK1 SRPK2 SRPRA SRRM1 SRSF1 SRSF3 SRSF7 SS18 SS18L2 SSB SSBP2 SSBP3 SSBP4 SSH2 ST3GAL5 ST6GAL1 STAG1 STAM STAT1 STAT3 STAT4 STAT5B STAU1 STAU2 STIM2 STK10 STK17A STK39 STK4 STN1 STUB1 STX17 STX8 STXBP2 STXBP5 SUB1 SUCLG2 SUDS3 SUMF1 SUMO1 SUMO2 SUN2 SUPT3H SUPT4H1 SUPT5H SUPV3L1 SVBP SVIP SYAP1 SYF2 SYNE1 SYNE3 SYNGR2 SYNJ2 SYNRG SYPL1 SYTL1 SYTL2 SYTL3 TACC1 TACC3 TADA3 TAF13 TAF1D TAF4B TAFA2 TAGAP TAGLN2 TALDO1 TAMALIN TANK TAOK3 TAP1 TAPBP TARS1 TBC1D14 TBC1D15 TBC1D2B TBC1D4 TBC1D5 TBCB TBCC TBCK TBL1X TBL1XR1 TC2N TCEAL4 TCF12 TCF20 TCOF1 TCP11L2 TENT5C TERF2IP TET2 TEX14 TEX264 TEX30 TFCP2 TFRC TGFB1 TGFBR2 TGIF1 TGIF2 TGS1 THADA THAP5 THAP7 THEMIS THRA THUMPD3 TIMM10 TIMM10B TIMM13 TIMM22 TIMM29 TIMM8B TIMM9 TIMP1 TINF2 TKT TLE4 TLE5 TLK1 TLN1 TMA7 TMBIM6 TMC6 TMCC1 TMCO1 TMED7 TMEM107 TMEM11 TMEM120B TMEM123 TMEM126A TMEM131 TMEM147 TMEM156 TMEM160 TMEM179B TMEM18 TMEM203 TMEM204 TMEM208 TMEM223 TMEM243 TMEM33 TMEM50B TMEM63A TMEM65 TMEM70 TMEM9B TMPO TMSB10 TMSB4X TMX4 TNFAIP3 TNFAIP8 TNFRSF10B TNFRSF1B TNFSF10 TNFSF8 TNIK TNIP1 TOB1 TOB2 TOE1 TOMM20 TOMM5 TOMM6 TOMM7 TOPORS TOX TOX2 TP53 TP53BP2 TPI1 TPK1 TPM3 TPRKB TPT1 TRA2A TRA2B TRAF3 TRAPPC1 TRAPPC10 TRAPPC4 TRAPPC5 TRAPPC8 TRAPPC9 TRAT1 TRDMT1 TRERF1 TRIAP1 TRIB2 TRIM24 TRIM4 TRIM44 TRIM8 TRMT112 TRRAP TSC22D2 TSC22D3 TSC22D4 TSEN54 TSFM TSG101 TSHZ1 TSHZ2 TSPAN14 TSPO TSR2 TSR3 TSSC4 TSTD1 TSTD2 TTC3 TTC39C TTC7A TTLL5 TUBA1A TUBA1C TUBA4A TUBB4B TUT4 TWF2 TXN TXNDC11 TXNDC9 TXNIP U2AF1L4 UBAC1 UBAP1 UBAP2 UBASH3B UBB UBC UBE2B UBE2E3 UBE2F UBE2H UBE2I UBE2J1 UBE2J2 UBE2L3 UBE2M UBE2Q2 UBE2S UBE2V2 UBL5 UBR1 UBXN1 UCHL5 UFC1 UMPS UNC119 UPP1 UQCR10 UQCRB UQCRC1 URGCP USP12 USP20 USP25 USP3 USP34 USP36 USP37 USP47 USP9X USP9Y UTP23 UTP25 UTP3 UTRN UTY UVRAG VAMP8 VAPA VAPB VASP VAV1 VCL VDAC1 VDAC2 VGLL4 VOPP1 VPS11 VPS13A VPS13B VPS13D VPS37B VPS41 VPS54 VPS8 VSIR VTA1 VTI1B VWA8 WAS WASHC2A WASHC4 WDPCP WDR26 WDR44 WDR47 WDR54 WDR7 WDR70 WNK1 WRNIP1 WSB1 WWP1 XAF1 XBP1 XPA XPNPEP3 XPO1 XPO4 XPR1 XRRA1 YAF2 YARS1 YBEY YBX1 YBX3 YDJC YES1 YIPF4 YIPF5 YME1L1 YPEL2 YPEL3 YPEL5 YTHDC2 YTHDF3 YWHAB YWHAQ YWHAZ ZBED5 ZBTB10 ZBTB20 ZBTB24 ZBTB4 ZBTB7A ZC3H12A ZC3H12D ZC3H13 ZC3H15 ZC3H6 ZC3H7A ZC3H8 ZCCHC10 ZCCHC2 ZCCHC7 ZCCHC9 ZDHHC2 ZDHHC20 ZDHHC6 ZEB1 ZER1 ZFAND2A ZFAND3 ZFAND5 ZFAND6 ZFC3H1 ZFP36 ZFP36L1 ZFP36L2 ZFP90 ZFPM1 ZFX ZFY ZHX2 ZMAT2 ZNF10 ZNF106 ZNF14 ZNF146 ZNF148 ZNF184 ZNF195 ZNF217 ZNF22 ZNF267 ZNF273 ZNF331 ZNF33A ZNF394 ZNF43 ZNF44 ZNF506 ZNF518B ZNF569 ZNF580 ZNF609 ZNF638 ZNF639 ZNF644 ZNF652 ZNF675 ZNF75A ZNF827 ZNF83 ZNF831 ZNHIT1 ZNHIT3 ZNRF2 ZPR1 ZRSR2 ZSWIM6 ZYX
Column: 41598_2025_88423_MOESM1_ESM.xlsx-Table_S4-Table_S4_Genes_differentially_expressed_in_obese_asthma_samples_as_compared_to_other_three_study_groups

Genes (20): ANK3 ARL4C CD52 CD69 CMSS1 CREM FILIP1L FOS FOXN3 FTH1 HLA-C IL7R MAML2 RETREG1 SELENOK SKAP1 SRGN SSBP2 SSH2 TCF12
Column: 41598_2025_88423_MOESM1_ESM.xlsx-Table_S5-Table_S5_Overlapping_differentially_expressed_genes_in_obese_asthma_in_Clusters_0_3_and_8

Genes (26): ACTG1 ANKRD44 ARHGAP15 ARID1B ARIH1 CD247 CDKAL1 CXCR4 DENND4A DOCK10 DPYD DUSP2 FBXL17 FOXN3 FTH1 HLA-A KLF12 LRBA LTB NFKBIA PRKCH RAB11A S100A4 SMYD3 TUBA4A ZBTB20
Column: 41598_2025_88423_MOESM1_ESM.xlsx-Table_S6-Table_S6_Genes_enriched_in_obese_asthma_in_Cluster_12

Paper: PMC11861978
